Paper: PMC12896992
Source: Rummagene, which extracts columns of genes from supplementary tables. Genes are given as human symbols even where the study used another organism, and not in the table's order.

Column: cancers-18-00428.nxml-Table_2-Target
Genes (5): ACAT1, HMGCR, LDLR, NPC1, SQLE
